Source: Rummagene, which extracts columns of genes from supplementary tables. Genes are given as human symbols even where the study used another organism, and not in the table's order.

Genes (5): ALB, NOS3, RNPC3, SECTM1, SPTSSB
Column: ajas-29-3-343.nxml--Gene_symbol
Caption: significantly detected based on the meta-analysis results of qRT-PCR analyses at 10% significance level (**Table 2**)  Technical validation results of the significantly detected DEGs in RNA-seq analysis1ALBNOS3RNPC3SECTM1SPTSSB

Paper: PMC4811784
